Gene lists read by software from the paper's tables and supplementary files (Rummagene). Names were converted to human gene symbols, whatever the organism studied; row order is not kept.

Genes (2087): INAFM1, UBTD1, HLA-DRB1, ZNF181, ARHGAP19, TRABD2A, SPIN3, IGFBP2, SKAP2, ACSL3, G6PD, FLT3LG, MAN1A1, CEACAM8, EPB41L3, ZYX, NAGA, NAMPT, TIGD5, MBOAT7, ARHGAP10, GBA1, PPP1R10, UGCG, CTPS2, ALOX5AP, CD1C, FCER1A, MIDN, RPP30, SYNPO, C5AR2, CIITA, CFAP58, ZNF776, HCLS1, AIM2, SAMD4A, CDADC1, SSRP1, CXCR1, ATP5MC1, KLHDC8B, KMO, CST7, PCNX2, ALPK1, SLCO4C1, TRAIP, ABTB3, SLF1, COPRS, TNFSF8, ADAM19, TTC24, FADS2, ZNF787, CHIC2, MGAM, NDFIP2, F5, MAP3K15, NIBAN1, FBXO2, ELF1, CDPF1, RABGEF1, SLC46A2, ROM1, TBKBP1, RPTOR, AFF3, NT5C2, MRPL40, ANKRD28, SIRPB1, IL18BP, PLK3, TMEM147, CRYBG3, MCTP1, CPED1, LXN, C3orf62, NRBF2, GLMN, LDHB, ENTPD1, RIPOR2, ICAM2, NLN, C16orf54, IL5RA, GCSAML, SELPLG, CASP10, EEIG1, TSR1, PFKFB4, ZNF844, GLT1D1, ENC1, PPRC1, RPS6KA1, SMG9, COQ10B, HCK, MME, GPBAR1, ABCA13, ANXA9, TSC22D3, EVL, DDX10, MARCKS, CYSTM1, LY6G6F, ZNF396, NUDT16, SPRYD3, METTL5, RAB32, IQGAP1, OSBPL9, GPR174, SLC25A26, CPVL, SYCP2, SQLE, TMEM154, PPP1R16B, C1orf162, MAEA, SSB, THBS3, CYRIB, NLRC4, SHOC1, PPP1R14B, TUBA4B, CD244, KPNA2, TMA16, KIAA0232, TAF4B, YPEL5, SIPA1L2, SQOR, ELL, MAK, RRP15, PRR13, CCNJL, CFAP45, TNFRSF4, ECE1, ARHGAP17, SSH2, PRKCE, DPH2, CARD9, CX3CR1, COL18A1, FBXO38, ACAT2, MYL12A, TP53I11, PRTN3, TTC3, SLC12A7, MXD3, GPR132, S100A12, DDO, COL17A1, FOXP3, GPRASP1, TREM1, GLIS2, KLF6, PRKAR1A, CAMK4, MMAB, PLPPR2, BAG3, TOB1, ZNF552, SEMA4D, PLA2G15, PLIN5, CDC25B, DNAJA3, CPPED1, PGM2, MTMR10, HACL2, OTULINL, RTN4IP1, B4GALT5, NUDT14, PYGL, PC, KIF27, POLR1C, ALS2CL, PJA2, ERN1, DPH3, YIPF1, GNG5, EXOSC10, DNAJC19, TEX2, ALKBH4, TM2D3, EGLN1, PAQR6, ZNF684, RNF144B, TMEM185B, ZNF467, TGFBI, NLRP3, CD248, PPM1B, SPIDR, ADARB1, ABCA1, PHC2, CSGALNACT1, CEACAM4, P2RY13, PCNX1, EEF1A1, TPD52L2, TSPAN16, IRF2BPL, SLC6A6, ANO10, EXOSC4, SPATS2, HMGB3, CHEK2, MDM2, GABRR2, CDKN1C, GDPD5, SRC, NATD1, SERPINA1, LRRN1, CHMP2A, TLE1, SLC11A1, ASGR2, HLA-C, EDA, RAB43, ORAI2, OSM, MYL9, NCOA2, FMNL3, CDC42SE1, SDCBP, SLC9A8, ERV3-1, CLNS1A, MYOF, CXCL1, IL4R, CD82, ASPH, MYO1E, RBFA, MFHAS1, OPRL1, GAS6, ZNF880, CCDC71L, CTSH, GFOD1, PTGR2, IFNAR1, TXNIP, LCOR, ICOS, PLXDC2, HBG1, SCART1, RIN1, AQP3, ATG9B, TG, USP46, PROX2, MLX, TENM1, PLIN3, OMG, RPS23, ICAM3, AVIL, RPH3AL, CD59, SEC61A2, MSL3, RIC3, PLD4, DENND10, HSPE1, FADS1, GRINA, CD5, SLC22A1, GPR27, SERINC3, GBP5, PCBP3, TMTC1, FNIP1, SLC37A3, S100A11, NFAM1, PCBD1, NECTIN2, TMUB2, CD101, PPL, GATA2, TMEM169, KDM7A, MYRF, ZNF429, DPP4, BTG2, CD53, DZIP3, RAP2C, FRAT1, ZNF287, MARK2, CEACAM19, OAF, OSER1, IGF2R, CD36, ACSL4, CENPK, ZNF93, BCOR, KLF7, IFITM3, LAMC1, NPM3, PPP1CB, CDC123, CD3D, IGSF9B, CCDC17, LRRCC1, THBS1, ABTB1, TMEM176B, MS4A7, FH, CAMK1, ABHD4, MAP2K4, EGR3, CEP170B, IDH2, NABP1, DNAJB1, GBE1, SIRAL2, THNSL2, ATOSB, LRRK2, AKIRIN2, UBALD2, RAB34, RGMB, CRIP2, USP15, CCNF, B4GAT1, GARIN1A, GMFG, ZNF445, NUMBL, CLC, FCGBP, VSIG1, VSIG8, KDM4B, MOSPD2, CLEC4E, IL10RB, SGPP2, BOP1, TNFRSF25, SEC62, ATP11B, ADGRA2, TSHZ2, MIER2, ADAM8, APOBEC3A_B, MYADM, FBXL16, RASL11A, UBE2R2, RAB44, TLR7, PHLPP2, GPR180, S100A9, IFNGR1, ARID3A, SCNN1A, CHMP5, SPATA1, CKLF, CEACAM6, SBNO2, H2AZ1, WDFY3, FGD4, EPM2A, TAF8, ELMO2, RTF2, TANC2, H3-3B, ARHGEF40, NRDC, TM6SF1, LINGO3, PPA1, ARID5A, NTNG2, ARL10, KPNB1, MAP2K6, FOXO3, H2AC25, RNASE3, VWA8, TFEC, FASN, TACSTD2, KIAA0319, ADORA3, TTC39C, ICAM4, TRIM25, ZMPSTE24, EXOC8, DST, NPDC1, TLR10, VAPA, ESYT1, KDM5B, C2, AMN, INKA2, PGGHG, C10orf105, GGT7, DPY19L3, FBL, TMEM272, NEK7, ZBTB46, DCDC2B, ENKD1, IER5L, HSPA1B, ADA2, LRFN1, TMEM120A, LHX4, METTL16, DHRS9, CD58, ADARB2, SLC31A2, ZNF629, MBD6, HAPSTR1, TIAM2, NECAB2, UBE2E2, CD24, SYN2, TREML2, ENG, RASGRP4, SPATC1, AGPAT3, QSOX1, CD40, KIF3C, ALDH6A1, ATP6V1B2, COX10, ADGRE2, ZDHHC19, ADAM17, METTL8, USB1, CHMP2B, CHUK, PLEKHG5, TIAM1, TMED8, AGK, KIF1B, ALPL, CD160, PGD, MAPK11, SAMD1, FES, HECW2, SLC49A4, DOCK10, LRFN4, MEGF9, ARG1, HSPA6, FCHO2, DGKD, SULT1B1, KBTBD7, APBB1IP, KLHL2, LMNB1, TP53INP1, LTB4R, ORM1, RNF175, BKGD, PDLIM7, TRAT1, WHRN, HK3, TBL1X, CTSO, ZNF593, SWSAP1, IGF1R, TMTC2, BCL9L, NMI, FCGR3B, KCNJ2, MKNK1, PXK, MTMR6, RTCB, ANKRD16, HAUS4, IRAG1, DNAAF5, RMDN3, PPARGC1B, MCF2L, SH3GLB1, HLA-DPB1, DYNLT1, CSF3R, LBHD1, MMRN1, BLOC1S1, GNB2, SERPINB1, RYR1, RP2, SLC27A1, PTEN, LGALS3BP, FBLN7, IL17RC, DBP, OLFM4, CCNDBP1, DENND3, MEFV, RBP5, FBXL5, CLASP1, TLR4, CD6, NLRP12, PDXP, HFE, TNFAIP6, NFKBIA, TLR1, EXT1, TMPRSS13, NUP58, SELL, ACSL1, ACTL10, KLHL8, PPP1R15A, EEF1AKMT2, MRRF, PRSS36, RPP25, HEATR5A, FBXL13, FAAH2, SNX3, PRKDC, SCCPDH, ELMO1, COA7, CALM2, LILRA2, LPAR2, SLC43A3, PTGES, KCTD17, DRC1, LOC400499, CD52, RRAS, MSRB3, E2F3, C2orf76, COQ10A, ARHGAP26, GCC1, OSBPL1A, LPAR6, TBC1D12, CCDC50, DPYD, KCNH7, NFE2L2, SCN1B, CAMKK2, ZNF763, GABARAPL1, QPCT, LACC1, PDCL3, MLLT1, IFITM1, CACNA1H, PER1, KYNU, CYP2S1, LONP2, PTPN13, ST8SIA1, SEMA3B, NFYA, CAMKK1, MTHFD1, MFSD1, ID3, B3GNT2, ALDH1A1, PADI2, MCCC1, GYG1, CTPS1, VNN1, PLEKHG2, RNF146, IFRD1, ERGIC2, MAP3K3, ANKS1A, INSL3, PLXDC1, TNFRSF10A, DPY19L4, ZBTB37, ABHD17C, DNAJB5, BRSK1, MCEMP1, CARD16, PPP3R1, IQCN, PAPLN, TBC1D30, LAP3, PIGZ, MCUB, DOCK5, XPO6, WARS2, SGMS2, GADD45A, ZNF493, SORL1, RGS2, KCNN4, SLC68A1, PINX1, CD55, MANSC1, IL1RAP, C5AR1, FCGR2A, ULK1, ERGIC1, RNF149, MOB3A, VPS9D1, RBM47, UBASH3A, CYFIP1, GBP4, RPS6KA3, MARCO, TRIQK, RGS12, PPP4R1, RAB11FIP1, CASP4, MAPK1, TREML4, NF1, EIF3L, GGA2, SMYD5, MRAS, AARS1, ARL8A, AREL1, NSDHL, ARHGAP22, CNEP1R1, MPZL1, CDA, CLMN, C3, DIMT1, FAM217B, RAD23B, F2RL1, SRPK1, PRKCA, SALL2, EPHX2, GPAT3, PBLD, RAB1A, CDKN2D, TMEM140, PLK2, DLG4, NCK2, SERINC1, REM2, ASRGL1, SELENOM, ALKBH8, SAAL1, SPTLC2, COL9A3, PRRT4, COMMD9, ME3, HSPH1, A3GALT2, ITPK1, LBR, BORCS8, LILRB4, P2RY14, NIN, MSL1, TCTN3, SLC2A6, TMEM38B, ECHS1, SEC14L2, B3GNT8, CMTM1, PARP3, FLT3, UTP4, VAMP8, CD4, TMEM209, NOXRED1, ZNF646, RALGAPA2, MAP3K2, TMEM204, ACVR1B, PSD, HRH2, LSMEM1, KCNJ15, RAB40B, S1PR2, SRGAP2C, RFX3, IL23A, SLC8A1, CDC42EP1, NCF4, RRAGD, ACTN1, ULK2, ZNF438, PCTP, LRIG1, PGS1, ZXDA, ZC3H12D, TCAIM, IL6R, B4GALT2, EPB41L2, MTHFS, P2RY2, C1RL, DACH1, HPGD, HLA-DQB1, LRATD2, IL33R, SORBS3, STS, PLBD2, FADD, KIT, FHIP2A, ARK2N, PATJ, SPOPL, MINDY1, AGTPBP1, PELO, TAGLN2, TNFRSF10C, TNFSF14, SLC22A15, EEF2, CXCL16, IFITM2, PTPRS, DIP2B, SPIN2B, TRIM44, ZNF701, GRAMD1A, CLK4, SRGAP3, EXOG, NHP2, CLCF1, BICDL1, DISP2, PUM3, PADI4, BRCA1, LFNG, JMJD8, ZNF281, IGFBP3, HMGB2, DNAAF11, FKBPL, CHST13, AEBP1, PI16, GPR35, GCNT7, ZNF66, FOLR2, RPL4, ITGAX, LPGAT1, SLC26A8, BMX, PCYT1B, LITAF, FLOT2, UCHL3, TLR8, EPAS1, FCAR, HSD17B11, NFKBIE, RORC, TMEM234, RSPH9, FKBP4, AK5, GRB10, FTCDNL1, MLXIP, IL1R2, SCAMP5, WBP2, NBEAL2, PHF13, CKB, CAPZA2, LDLR, ZNF267, JDP2, AKR1A1, FSTL1, TOR1AIP1, ZXDB, SMIM3, SLC18B1, SAT1, CYBC1, MAP3K5, CYTIP, CD63, CABP4, PLEKHG6, NUP93, SLC66A2, CD33, IL13RA1, IFI16, NSFL1C, CD177, CPAMD8, TPPP3, ROPN1L, MAML3, LGALS1, ASL, HES4, ATF6, HPCAL4, CDKL5, IDUA, CPQ, PECR, TBC1D1, NR3C2, REPS2, ATF5, SLC22A17, APH1B, RASSF4, ST3GAL4, GPSM3, SLC12A6, CYP1B1, TUBA4A, PAFAH1B3, ZDHHC1, CMTM6, NRROS, PF4V1, ARL11, IQSEC2, LPL, RIN3, DDX60L, RUSC2, PTPN12, AGTRAP, ACSF2, ELF2, KLHL3, PARM1, EYS, ZBTB34, SNRNP25, ZNF618, AQP9, LCK, GBP1, BCAT1, HLA-G, OTX1, KCTD15, EIF4EBP1, GALNT6, RNF207, APOBR, IVNS1ABP, BASP1, USP10, ASB2, DNPEP, C2CD2, PLBD1, GINS3, KAT8, MXD1, LIPN, DROSHA, NOP58, QTMAN, GALNT7, BAZ1A, ASPHD2, RTN3, PACSIN2, MS4A4E, CARD8, ZNF703, ASB16, TCIRG1, IP6K1, SMPD3, MYBPC3, LY96, SLC37A2, SERTAD3, SLC15A4, SIRPB2, STAC3, BCL11B, RAB7A, SNTB2, ZNF566, KLHL15, WIPI1, ARPC5, HNMT, TOP1MT, ZNF837, NELL2, HAL, TMEM260, LCN2, PLSCR1, SECTM1, MICAL1, PRKCD, HLA-DQA1, CBR1, HYCC2, STK17B, COG2, SHISA5, AP1S2, DAB2IP, TSEN34, DDIT4, PNPLA1, SLC51A, HIPK1, LILRA5, CHST15, CAMP, STAT5B, ELAPOR2, SRGAP2B, MYLIP, SEZ6L, PKD1, ANKRD55, MTCL2, VASH1, SIGLEC5, CD163, FLT1, SH3RF1, RILPL2, PPP1R13B, FOS, NFE2, RESF1, TMEM176A, PARP4, SUPT3H, TCERG1, LILRA6, TPK1, CXCR3, ZNF683, FOXP4, GPR162, SLC38A7, FRAT2, GLI1, RAB36, LAT2, GNAI3, SAMD14, PRDM5, PRDX1, DICER1, POC1A, CD300E, FNDC3B, PHF24, ATP2B4, YTHDF3, TLR5, ZNF107, ST6GALNAC3, SAMHD1, NAF1, CREBRF, MEF2A, ZFP36, ANXA11, FUOM, ARHGAP9, NR2F6, MFN2, UBE2D4, DHX34, PTPRO, ZNF799, SLC16A6, CFAP92, SPATS2L, CHCHD6, CELF2, SNED1, TMEM91, IKBIP, QNG1, PRR29, LYZ, RASGRF2, SLA, CTDP1, CLDN9, FKBP9, PNRC1, FKBP5, TECPR2, EPS8, COQ7, VAV3, H2AC6, FBXO33, HAS1, RELL1, TBC1D4, PKP2, DNAJC2, WLS, TRAF3, ALG8, SMAP2, NUMB, AIFM3, CHN2, IGSF6, CDKN2B, CHKA, SREBF2, VEGFB, DAPK2, CASP5, PHLDB3, BLVRA, IFNGR2, NDEL1, OSTF1, ARHGEF10L, CACNB3, SLC16A3, RPUSD2, ZNF516, UBE2W, ADGRE5, FAM209B, CENPV, PREX1, TRIM27, ITGAM, ATG16L2, DYRK2, JHY, HK2, CCDC186, LDOC1, TMEM150B, KREMEN1, SEMA4A, CPD, NOC2L, EFNB1, FUCA2, THAP5, CYRIA, CNTNAP3, B4GALT4, KIAA0825, CLMP, TDRKH, ATN1, TIMP2, FZD2, RPS6KA4, CA6, TUFT1, CSTF2, TMCC3, HERC3, DUSP4, CCND3, FTH1, TRPM6, EVI2B, TRMT5, IER5, MGRN1, LIN7A, MAP3K8, TRMT61A, RARG, JPT1, CYSLTR2, FGR, VPREB3, INSR, PLXND1, NPFF, YOD1, PRUNE2, B4GALT1, BTNL8, PEMT, GPR15, RAB3D, FURIN, IPO5, NPTN, TNFRSF12A, GMPR2, SLC24A3, NR4A1, QTGAL, CYP4F3, EFHC2, KAZN, TUT7, PCSK6, IMPA2, PLB1, P2RX7, C1QTNF12, ASAH1, S1PR4, STX3, SESN2, NSUN7, GCNT4, PPP1R12B, SYTL3, ABHD12B, MMP9, SLC25A44, UBAP1, SH3PXD2B, CA11, KIF13A, RCN3, ITGA3, IKBKE, CSNK1D, CD27, CCDC125, MRPL45, CPEB4, CNOT12, IPMK, ACYP1, S100P, TSPAN14, CATIP, SPATA2L, TXN, H2BC21, GALNT14, PHACTR1, CTSL, JUP, DRC12, ABCD2, ZNF749, ITM2B, KAT6A, GNAL, MYO1F, FABP6, SVIL, MNAT1, TDP2, MKS1, CLEC1B, IRAK4, MTARC1, EXTL3, DOCK7, SLC25A19, SDHAF3, RAI1, RNF157, SH3BP5, TTYH2, ITPRIP, FGD3, GEMIN6, THBD, IDI1, MYO7B, GSTP1, RYBP, SLC9D1, ZNF33A, CLPB, MRPS33, LRRC4, MMADHC, ADAMTSL5, CEBPD, NDRG2, SLC35E4, NBPF1, AMN1, TRAPPC6A, TGFB1I1, APOL3, ZNF512B, LAMTOR5, SLC2A3, ATAD3A, FPR2, LRRN3, ST3GAL6, UPF1, AKAP1, SLC36A1, ROCK1, AGO4, SLC29A3, CAB39, CLEC4D, STX7, ZNF630, SOX15, STAG3, CD93, KLF12, HLA-DRA, THUMPD2, NAT1, ZC2HC1A, RAB27A, PTPRJ, CDH26, GLUL, UBE2H, FHIP1B, ENDOG, ARLN, NCAPH, UBA2, ANO9, LRP1, IL18RAP, MLLT3, TMEM8B, ANKRD34B, CCDC167, IL4I1, TMPPE, GAS7, TP53, CBX4, CFL2, SPACA6, CCDC107, TTYH3, ITGB7, ARSG, DNTTIP1, RNF122, WSB1, PEAK3, BTBD10, TARBP1, HLX, SLC5A9, RASGEF1A, TNF, SRGN, MBOAT2, THEMIS2, RFC2, LAS1L, LOC102723475, MCCC2, PPP2R5A, ZDHHC18, VSIR, EMB, DCAF4, SNX11, IDS, TMEM43, RFX2, FOSL2, OBSCN, IRF2, ANKRD22, SLPI, AZIN1, MTMR3, GSN, IFFO2, MTCL3, PHF21A, ACP5, HSDL2, BTBD19, USP32, KCNC3, CSF1R, RNF141, NEURL1, MMP25, MFSD2A, PTAFR, GPSM1, HLA-DMB, ATP6V0B, SAC3D1, TALDO1, PGM3, GNG10, HLA-DRB5, SNX13, PLEKHG1, STXBP3, JMJD6, SLC19A1, NR1D1, SPI1, RCN1, LRWD1, SPRY1, IFRD2, MKNK2, NUDT5, ERLIN1, ALOX5, TIMM50, RBPJ, TRAF1, TACC3, WAS, CXCR2, CLEC18B, PELI3, BEST1, ST3GAL5, ZW10, CEBPB, RNF24, ATIC, PACSIN1, DNAH17, ATF3, ATG9A, CACNA1E, METAP1D, SLC40A1, CCR3, GPR141, ATP6V1A, NQO2, PSRC1, ERF, PGAP2, IRAK3, TMLHE, RNASE1, BCL10, TTC27, ZBED11, WARS1, DDIT3, ANXA2R, CLEC10A, TAF1B, FOXP1, HS3ST3B1, NAIP, LRRC37A3, FAM110B, IFT56, DTX1, GCH1, ITPKC, CSGALNACT2, FITM2, KDM6B, LILRB3, C4BPA, PLEKHO2, ZMYND15, SLC29A1, SP110, STAT3, NARF, GCSAM, TYW1, GPR160, CDK14, CD28, TCEA3, ZNF254, KATNBL1, FUT7, ADAM15, AXIN2, PRKX, ZNF333, C15orf61, CCNG2, ZNF385A, SORT1, NOXA1, AKIRIN1, ITGA7, CYB5R4, KLF9, MTMR11, JAK2, CCPG1, TIGIT, ADGRG3, SLC39A8, ZNF304, UPP1, ZNF529, LRRC56, BRIX1, TAFA2, PXN, ADM, RALB, CD300C, DHRS7, GPRIN3, SOCS3, PRMT5, HEBP2, SDC3, COL8A2, CD83, C1QC, SARDH, ARPIN, ZNF350, PDCD2L, COQ8B, ZNF319, ARMH2, MSRB2, AGFG1, ADTRP, TSLIG3B, ASGR1, TTPAL, ALDH18A1, SUSD2, SLC9A3, C7orf25, ACOX1, INPP5A, BEND7, TRIM22, TPCN1, EIF2AK2, AGMAT, PIEZO1, ETV7, PKIA, RASSF2, EXOSC5, RASSF3, LYPD2, RSBN1L, TBC1D14, CD200R1, ANP32A, ARHGAP31, ANGPT1, USP5, CNN2, NUP62, CKAP4, KLHDC7B, CEP76, CBX8, CHRNA10, YIPF4, SAP30, CPNE5, ELMOD2, PDZD8, ZNF230, ASPRV1, LRRN2, STON1, FPR1, CANT1, HACD3, PLXNA2, RUFY3, NDUFAF2, UQCC2, GAB2, NLRX1, B3GNT5, HSPA1A, PUS1, ZFHX3, DGKH, PHTF1, RRM2B, CYBRD1, UTP25, KNOP1, ZFYVE16, ARHGEF11, COL9A2, ITIH4, GIMAP7, PIGU, STEAP4, GCA, TP53INP2, SCRN1, IL32, TNFRSF18, RGS18, GPR18, BCL2A1, PLEKHB1, ATF7IP2, USP3, DAAM2, ADAP2, TAF7, IL21R, PKNOX1, TMEM252, WWC3, RAB3IL1, TMEM71, SLC45A3, MAPK13, EXOC6, TPST1, TJP3, ZNF222, MPP7, YARS2, FGF13, TLR2, IL18R1, PRPF19, KIAA0040, PMAIP1, SIRPG, MS4A14, RGL1, NCF2, H4C8, DSC2, TMEM45B, LILRA4, RGL4, TLE2, PPP1R3D, HIPK3, HBG2, PLCG2, RHOG, MTX1, SRD5A3, FEM1C, KCNK7, TFEB, MPZ, KRT23, DUSP5, RSBN1, INHBB, DHX37, GDE1, SLC12A9, ZBTB16, BATF3, CNIH4, SIRPD, RASGRP1, FDX1, CLEC18A, CYP4F22, MAPRE3, LOXHD1, KNDC1, TRIB1, ACSM3, OPLAH, MAP1LC3B2, CMTM2, FGD6, KLLN, COL7A1, PJA1, AGAP2, PLAC9, CACNA2D3, ENTPD6, COMMD10, PLPP3, TSPAN2, DNAAF9, MPZL3, ATP6V1C1, PXYLP1, MX2, ABHD5, NADK, SLC19A2, CPM, SNX27, TNPO3, MARCHF7, SLC71A2, MEGF6, ENPP2, MED31, TMEM88, C3orf18, LYNX1, CA4, MAP1LC3B, QSER1, RARA, PLA2G7, RMI1, OSBPL2, RRP9, SASH1, THOC5, STK16, CRISP3, CC2D2B, CRISPLD2, IL17RA, IRS2, CFLAR, CHN1, NME8, SLC22A4, ABCG1, PSEN2, SLC4A10, MAN2A2, AP5B1, FAM209A, FZD1, METTL26, LYSMD3, TMX4, TMEM119, PROK2, DNASE1L2, CRACDL, GBP3, HSPBAP1, EIF2AK4, BCLAF3, SLAMF1, GK, TNFAIP3, RNF130, RIT1, SRBD1, DOK3, TOM1, VNN2, DCP2, KBTBD6, DUSP1, CD86, SOS2, PLAAT1, DGAT2, TMEM165, POR, TCF7, C1GALT1C1, GABARAPL2, PUS7, FGFRL1, C1R, FBXO30, ABCC2, QKI, CSNK1A1L, PPP1R3B, HLA-DMA, SIRPA, FSD1, HSP90AB1, TET2, PLEKHG4, CYB561, TUBA1A, HIVEP3, CALHM2, HLA-DPA1, CRIP1, DNPH1, NLRP6, FAM177A1, PRR5L, LRRC70, MAPK14, DHRS12, SDF2, PSTPIP2, HGF, SNTA1, VSIG4, LAMP2, NIBAN2, LANCL2, FLOT1, KCTD21, SAMSN1, CXCR4, ICA1L, PEA15, PLXNB2, H2BC4, RTKN2, LY86, S100A8, EEF2K, WDR62, S100A10, TMEM229B, CCL4L2, RNASE6, SUSD4, TLE3, CDK5R1, ADAMTSL4, PPP4R2, GOLIM4, INPP4B, DHRS13, PI3, CEP19, CSRNP1, FAM153A, GET1, IL1R1, NDUFB3, NOP10, OXER1, LILRB1, CFAP54, LGALS2, BRI3, SCARB1, CEMIP2, DNAJC3, PFKFB3, PSME2, PRDM1, STK17A, PIP4P2, MAST3, CD8B, NMT2, RAB33B, LGALSL, DDX31, CAMK1D, FAM53C, USP38, MAPKAPK2, PELI1, MOB3C, PRXL2C, TTN, FOLR3, TDRD3, PDE8A, SH3BP5L, RGL2, MYH10, PRX, IMPDH1, CD180, SRXN1, ZNF486, CHD7, SCIMP, RBM23, TMEM53, KLF4, TOMM40, NFIL3, TRIM9, GUCY2C, PANX2, CLCN6, TNFRSF1A, SMAGP, UBE2J1, PGLYRP1, CREB5, VMP1, NDUFAF4, APOBEC3A, SEC31A, GAS2L1, MAP4K4, LYVE1, EEF1E1, MRPL11, CDK18, IL15, HAPLN3, TBC1D8, PPIL1, DYSF, ARHGAP15, ANXA2, TMEM255A, MCL1, JAK3, TLR6, HP, PRKCZ, SIRT5, RXYLT1, GAPT, MAL, MED18, ETS2, GNAQ, PLXNA4, PLIN4, STXBP5, HDAC4, RILPL1, GMIP, CHI3L2, ORM2, TESPA1, ACE, UBE2B, C17orf107, MGAM2, KNSTRN, UBN1, ECHDC3, BCL6, SRGAP2, SPIB, PGM1, MCTP2, LMO7, ATP9A, MACIR, LMTK1, LRG1, QTRT1, RSPH14, DOK4, MAPDA, PHF23, SPNS3, LIMK2, CBX5, RAB31, LEF1, UBE2D1, ATP1B1, ZNF746, RNASEL, CSAD, SLC1A3, PFKFB2, YPEL3, ZNF503, LRRC42, MPEG1, TNNT3, MYCL, PPM1H, P2RY10, ARHGDIB, TOR1AIP2, SNN, CCDC91, TMEM121B, GNS, CASP7, ARHGAP24, APMAP, MACROH2A1, SWT1, IL11RA, MPO, SLMAP, ZNF16, ZNF358, ADGRE1, DDAH2, LHFPL2, ADCY4, ZWINT, ZNF354A, RCAN3, ASPSCR1, EIF3E, MAN1C1, VPS37B, ANXA3, NEDD9, NIT2, CYBB, MNDA, SCN9A, LRP10, TSPAN4, SYT2, PLXNC1, PTGDS, SPATA6, OLIG1, KCNE1, PCMTD1, PISD, TGFA, SEH1L, RGS14, KIAA0319L, MSRB1, ATP6V0E1, CD74, MRPS30, CR1, HLA-DOA, POLD2, SLC35E3, UBXN2B, AGAP3, CTBS, ST6GALNAC2, TBXAS1, F12, DCHS1, FAR2, ZNF586, NT5DC4, RGL3, PLXNA1, LRRC27, CCDC88A, PARP8, PYGM, HSPA1L, ATP2C2
Column: 12935_2024_3412_MOESM13_ESM.xls-Table_S1c-Table_S1c_List_of_DEGs_identified_in_responders_n_2298

Genes (924): KCNJ2, RSPH14, JDP2, PACSIN1, TPPP3, NRBF2, MYCL, SHISA8, HBG2, CYFIP1, BASP1, ARHGAP31, VCPKMT, P2RX7, CCDC71L, TNFSF14, GRB10, RIPOR2, CAMKK2, CPVL, NRG1, ASRGL1, EFCAB12, FUCA2, TIAM2, GLIS2, SOS2, KIF27, TLR5, IL4R, HLA-DRA, SIGLEC1, SLC1A3, BTBD19, TG, SH3RF1, PCTP, SLC5A9, MGAM, MRPL14, SEPTIN10, IQGAP1, S100A8, GPR162, HECW2, KIF1B, TMEM14C, ZNF281, RBPMS2, MAL, C1RL, KCNC3, FLOT1, GPBAR1, TBC1D12, MBOAT2, CKS1B, ASB13, MTARC1, HCLS1, ETFBKMT, IL17RC, C1R, TP53I11, MXD3, SPATA6, IFI27, DHRS9, RIN1, TPCN1, RASSF4, BEND7, ACP5, GPR3, CR1, FADS2, CRYBG3, CDK18, MOB3C, OLIG1, MGST1, TMEM185B, GSTP1, PNPLA1, PCNX1, DPY19L3, CHSY1, CD1C, CPED1, UBE2B, CEACAM4, TSPAN16, ORM2, WDFY3, DNAH17, ADAM15, HSPA1L, EIF4EBP1, CEBPB, TRMT61A, IFNGR1, SPTLC2, CCDC34, SHROOM4, TCF7, LRP1, CNIH4, FSTL1, MLXIP, BCAT1, NDFIP2, IPO11, HAUS4, RNF175, PLXNB2, S100A12, NUDT5, HS3ST3B1, AQP9, ADAP2, GOLGA8R, ZBTB16, LOXHD1, JUP, P2RY13, CLEC4D, CACHD1, OMG, SYNPO, SHOC1, LIPN, SRPK1, LILRB4, SUSD4, GAB2, IL13RA1, ZNF222, CPD, ERLIN1, SH3GLB1, SLC27A1, HIPK3, PYGM, F2RL1, QTGAL, CD55, DST, UBXN10, NAGA, LDLR, CNTNAP3, PGGHG, PSD, TANC2, CHD7, CKLF, SOX4, SLC6A6, SPATC1, SIGLEC15, HLA-DMA, CEACAM1, RNF146, HPGD, FCAR, CAB39, SH3TC1, NUMB, FGD4, CCNJL, SLITRK4, HMGB2, GLI1, PFKFB2, IRS2, AMN1, RNF149, COMT, TREM1, BAHCC1, MAPKAPK2, SDHAF3, STK32C, CPEB4, ANKRD28, GCNA, IDH3A, ACVR1B, BLVRA, KLHL8, GLT1D1, FPR2, LY96, ANKS1A, NIBAN2, TNFRSF1A, DRC8, IQSEC2, DPYSL2, IFI16, UPP1, SCIMP, EXOSC5, CD74, TMEM272, FXYD7, ERV3-1, ENTPD1, ANXA3, DGAT2, TTYH3, ZFHX3, CD300E, EFHC2, DENND3, CASP4, ANKRD22, ZNF552, HES4, IL1R2, GNAQ, MME, LRP10, LIN7A, PLK3, RALB, EPB41L2, PEMT, B4GALT5, CSGALNACT1, ATP11B, ITSN1, LAGE3, HLA-DQB1, RAB44, TMEM91, BTG2, TOB1, CCNE1, DGKH, LDHD, FAM217B, TBC1D9, TUBA4A, VSIG4, LDLRAD3, OSM, CASP5, DNPH1, COL7A1, WWC2, ENG, TGFBI, FPR1, STEAP4, CLEC4E, PADI2, S1PR3, SLC9A8, NT5DC2, SLC51A, FOLR3, GSTO2, LZTS3, PHC2, COL8A2, KNDC1, GATA2, CTSL, SEC61A2, CYSTM1, E2F3, ASGR1, SDCBP, FAM110B, MAML3, DOCK5, SULT1B1, SLC40A1, PLXNC1, NIBAN1, DAPK2, PFKFB4, BAZ1A, SIRPB2, ATP6V1C1, APOBEC3A_B, HSDL2, TRAF3, MEF2A, CPNE5, TXN, UBE2H, ADA2, CMTM2, PARP4, KIT, SORT1, HLA-DRB1, KIAA0040, PRKDC, MS4A7, PXK, PREX1, PELI3, CD4, CD101, MCRIP2, PLCL1, ESR1, IL17RA, NUDT14, PEX11G, TXNIP, NATD1, P2RX4, KBTBD6, EIF2AK2, CSF1R, EEF1AKMT4, VMP1, ADM2, BCAM, MACIR, ASB2, CFLAR, HAPSTR1, SELPLG, PGS1, KLLN, GPR35, PAQR7, MPEG1, POR, TMEM260, GCSAML, KLHL2, NECAB1, SRGN, THBD, CST7, NRROS, NLRP6, HLA-DPA1, RFX3, ZFP69B, PTEN, RILPL1, QTMAN, ITPKC, NQO2, ARHGEF10L, TENM1, PPP1R14B, NUDT16, ALOX5, PLIN5, PLD3, TET2, TMLHE, ZNF33A, DLG4, ECHDC3, DDX60L, NABP1, APLF, ITLN1, CAMK1D, FRAT1, PLSCR1, MCL1, PCCA, SSH2, METAP1D, SLC37A2, ARHGAP24, MMP9, CDC42BPA, NFIX, NME8, TMCC3, CKAP4, EXOC6, PLD4, GASK1B, PGLYRP1, RAB34, TMX4, CCDC17, S100A9, UBE2D1, TMTC1, PELI1, FADS1, MAK, TUT7, RIN2, FAM20C, RBPJ, TMED8, ARHGEF40, TCEA3, SLC43A3, SOCS3, CD300C, MITF, KDM4B, PHETA1, SCNN1A, ABHD5, SPNS3, MGAM2, YOD1, SQLE, ARMH2, IFITM2, ZNF799, H2BC4, OAF, FOXO3, ADSS1, ZNF354A, SAP30, LAP3, APMAP, CXCL8, RRAS, MAN1C1, CCDC126, SLA, TRIM7, COMMD10, KIAA0319L, IRF5, MAPK11, NAGPA, BTBD3, PRSS36, IL18RAP, TLR4, SLC66A3, GNA11, CAMKK1, HAL, EBLN2, ACSL4, ETNK2, XPO6, MSL3, TPST1, B3GNT5, APH1B, PLXND1, RALGAPA2, SLC29A3, CREB5, SH3BP4, CATIP, CDK5R1, ZNF586, SCARB1, RAB7A, KIAA0825, IL1RAP, ANKRD55, ABTB1, MARCO, IL18R1, S1PR2, UBE2E2, IL27, APBB1IP, ITGA7, IPMK, SCN1B, LILRA5, C17orf107, MKNK1, NFIL3, FCHO2, BCL6, ETS2, CHRNA10, SHROOM1, LTB4R, ITIH4, COL9A2, SLC8A1, PLAAT1, SLC7A8, IFNAR1, ADGRG3, PSTPIP2, PACSIN2, MPZL1, IRAK3, DYSF, CXCR1, ASPH, INKA2, POC1A, NME1, SEC14L2, IL5RA, VCAN, TRIQK, CCDC88A, PCSK1N, EXTL3, WBP4, ZDHHC11, CLEC11A, HYAL3, TFEC, EPB41L3, BCL2A1, OSBPL6, FSTL3, AVIL, ATP2C2, TCAIM, NR4A1, C3orf62, MAN2A2, GPR160, SLC2A9, PFKFB3, MCTP2, GCA, RNF144B, PC, SKAP2, AIM2, NOTCH4, STAB1, VWA8, ZNF66, JAK3, PLXNA2, FXYD6, CAMSAP2, FLT3LG, ROPN1L, SLC9D1, PTGDR2, FUT7, MSR1, TBKBP1, NDEL1, PECR, PLEKHG5, CHST15, RASGEF1B, RFX2, ATP6V0E1, COQ8B, SLC45A3, ZNF358, SHTN1, PPL, MAP2K6, NAMPT, AGAP3, RBM47, CARD6, CTBS, SAMSN1, ALOX5AP, PYGL, ADPRH, CCDC121, ZNRF1, PRDM5, IRAG1, MCEMP1, LOC400499, TBC1D14, ROCK1, HYCC2, EPAS1, MYB, MTMR11, ACSL1, GPR27, ZNF703, S100A11, SELL, ZNF385A, PVALB, RGS12, CARD9, MTCL2, ASPRV1, PLIN4, NOXA1, TPK1, SLC2A6, HDAC4, FOLR2, ZMPSTE24, ATF6, SIPA1L2, STK16, CD200R1, ALS2CL, PXYLP1, PLXDC2, HLA-DQA1, SLC36A1, ST6GALNAC3, MYLK4, USP10, ANXA2, MTHFS, ERN1, RELL1, CD33, ALDH1A1, MSRB2, PADI4, OAS3, NUDT8, WDR86, PLPP1, SCARB2, PPP1R3D, ARLN, SLC25A44, FLOT2, SMPD3, NLRC4, CRISPLD2, ZNF93, CMPK2, MDM2, PI3, LRG1, C8orf82, DUSP1, ALPK1, SLC46A2, QPCT, LRP6, USP15, GMFG, PEA15, TTYH2, NHSL3, KBTBD7, TREML2, PARD6B, GADD45A, THBS1, FSD1, CEBPD, ICAM4, REM2, MYH10, CRIP2, CMTM6, ELMO2, GPR25, LINGO3, SLC31A2, HGF, FGD2, CD36, UBXN2B, OSBPL1A, CD68, LAMB2, HBG1, ULK2, ZNF230, CDADC1, MSRB1, DICER1, SLC49A4, ZNF429, IQCN, RAB36, JMJD6, FAM53C, YIPF1, MTMR3, VNN1, NEDD9, GPT2, IGF1R, CLEC18A, TRIM25, FAR2, TSPAN2, MBD6, TRIB1, PLBD2, HLA-DRB5, ZBED3, EVI2B, CD86, GYG1, SPOCD1, ZNF107, SPRY1, AHR, PHTF1, SORBS3, RESF1, CA1, MYBPH, KCTD15, IL1R1, TMEM200A, GAS6, TMEM144, MYBPC3, TIAM1, CD163, HRH2, SRC, SLC12A6, WWC3, HLA-DMB, LRRC70, GAS7, HSPA1A, RNASE6, RUSC2, CD59, KCNMB1, LILRB3, LHX4, CKB, NID1, CSNK1E, RWDD2A, DUSP5, IFT56, RSPH9, LRRN1, FKBP9, LYZ, AFDN, VPS9D1, MPO, TUBA4B, MANSC1, CTTNBP2NL, SHISA7, MAPK14, SLC11A1, MYOF, SLC37A3, RTN3, IL6R, TNFRSF4, BEST1, B4GALT4, VSIR, IRF2BPL, IDI1, ARHGAP19, SCN9A, ZNF608, LY86, VSTM1, RSBN1, FCGR2A, RPS6KA4, IGFBP4, SLC22A4, CDH26, SLC22A15, CPAMD8, GRAMD1A, DHRS12, MSL1, ARHGAP26, CCR2, CDHR1, ORM1, FGD6, SLCO4C1, CELF2, FGGY, CYP2S1, RNF24, TSEN34, NDRG2, TLR8, PPP1R3B, CLCN5, MPZL3, AGFG1, PRUNE2, CXCR2, SLC29A1, CDKL5, CRIP1, CNIH2, HEATR5A, CFAP92, TSPAN4, RAB33B, DSC2, SLC26A8, P2RY2, SORL1, VASH1, STXBP5, CD83, CDKN1C, LFNG, CC2D2B, C7orf25, NFKBIE, SERPINB1, GPR141, RNASE2, RGS18, ADISSP, STK17B, DHRS13, IER5, ADAM19, REPS2, GK, SIRT5, GABRR2, PEAK3, AP5B1, RBP5, PHF21A, FOS, CENPW, CBX8, KCNH2, MMP17, AIFM3, MAFB, ARID5A, CTSG, OAS1, HMGB3, ZDHHC1, NLN, F2RL3, KMO, LIMK2, TMEM120A, CTSH, TLR2, STS, KLF4, VAPA, HLX, SLPI, UGCG, CDA, AZU1, CSGALNACT2, PGD, PCDH9, AMPH, RASGEF1A, HLA-DPB1, MLLT1, NRP2, TLR1, ARG1, LGALS1, TSC22D3, SEMA6B, CEP170B, KCTD3, AKR1A1, BAG3, CD300LB, NR1D1, LMNB1, RP2, ADAM17, CBR1, FZD1, CDC123, ZNF445, KPNA2, PIP4P2, ARL11, ROM1, FKBP5, ATP9A, SLCO4A1, CYSLTR2, ZFYVE16, S100A10, IMPA2, HAPLN3, CREBRF, HNMT, CNEP1R1, ERGIC1, CAMK1, IFI30, DOK3, AGO4, RNH1, LYVE1, DNAJB5, KLF7, FSCN1, SMAP2, TGFA, MEGF9, LITAF, SLC22A1, DHRS4, CYBB, TNFAIP6, RGS2, S100P, VNN2, HIPK1, INSR
Column: 12935_2024_3412_MOESM13_ESM.xls-Table_S1d-Table_S1d_List_of_DEGs_identified_in_non-responders_n_1025

Genes (779): TEX264, RNF43, MACC1, NPPA, VPS18, WDR18, PPP1R7, USP47, VIM, TIMM13, AP3B1, TNK2, SH3D19, ME3, ITPA, CEP295NL, ABCG2, ARHGAP22, ACER2, PPFIA4, TDRKH, PSTK, SNRPA, MPND, C22orf39, AP4M1, GPR180, TNRC6B, SSU72, ZXDB, PPIA, NCOR1, L2HGDH, AIP, SAPCD2, PAX8, DNM3, WNT11, KIF23, HLA-G, STUB1, CLEC11A, PFDN6, ZFR, EID2B, SEPSECS, XRN1, PRADC1, ZEB1, ANK1, POFUT3, KIAA0930, ZNF100, SNX20, TTC14, LILRB5, ZNF233, SURF2, LAIR2, DPEP3, RNF187, HMOX1, BANF1, MPDU1, DIS3, ZNF682, SDR42E1, POLE4, PSME4, LTN1, SFMBT2, DOK6, TCN2, LPAR1, SYCE1L, TTLL3, NDUFB10, KCNE3, CEACAM21, PHKG2, PSMA7, APPL1, ZNF667, CLCN6, BTNL9, CARS2, HSD11B1L, ALDH4A1, PCDH12, EMC7, NEMP2, SLC2A1, DTX4, MBNL3, PLXNA4, SBNO1, GSTP1, EFEMP2, CCDC61, FBXW8, B3GNT5, CKB, PDE8B, CACNA2D3, EME2, ZNF181, KCNH8, CD52, DSCC1, MYO6, PHF3, HCFC1R1, TNFRSF17, ARMC9, KIF18A, MANF, YIF1A, AIF1, ESR2, FAM50A, KCNK12, SGTA, RNH1, NOSIP, FCER1A, IFI27L1, RBM28, ZNF606, ABHD14B, MED14, HERC1, TSPO2, ZNF789, SLC25A29, CD248, NDUFA7, ASGR1, PWWP2B, IL7R, MEGF11, NTHL1, SLC7A8, KCNE5, FTCDNL1, PPT1, CTNNBIP1, CDK2AP2, TIMM8B, LRRC8B, ASAP2, TSHR, ASXL2, BAIAP2L1, MAP4K5, SNF8, BCL9L, SLC39A13, NME1, SRGAP3, UQCRFS1, SLAMF8, SMDT1, SLC2A4RG, DPP7, SIT1, CISD3, CIITA, BIRC5, CAPRIN1, SPATC1, SUSD2, SDC4, TMEM45B, GEMIN5, ACOT11, UNC119, FAT4, TSPAN17, RAD54L2, SUV39H2, NDUFA8, EVPL, HIVEP1, PRAM1, SRGAP2, UBR1, WRAP73, EMP3, SASS6, AOC3, METRN, TRIM2, ARL3, LMO2, TRMT112, ABHD1, CSTB, EXOC3L1, NAT14, CACNA1E, WDR27, RAVER2, CUTA, ABT1, CHLSN, DGKG, STX5, AKIP1, AUTS2, PILRB, LRP12, ASB3, FLT1, PSMB6, TIMM23B, TSFM, SH3PXD2B, CUEDC2, NME9, LYVE1, NDUFAF1, MPG, BMP2K, LIG3, GPR84, HSPB1, CCSER2, PCDH9, ESR1, TMEM88, CMTM7, CHID1, EPS8L2, CAND2, GXYLT1, CCDC134, PHF6, GNPTG, LAGE3, TMED9, ARL11, CYC1, NANS, TRIM44, CRACR2A, CETN2, ZBTB40, CHCHD10, ADAM28, DYNC2LI1, P4HB, EPM2AIP1, ARPC5L, ATOH8, ATRIP, EDA2R, PNOC, PARD6B, SURF4, ALYREF, UCP2, CRIP2, URM1, PSMC5, NR2C2AP, NUF2, SRSF12, TCTN1, HOXB2, SMARCD2, HSD17B10, ZNF79, NHLRC4, SPTBN1, PHF5A, ZNF518B, CCDC159, CUEDC1, NIPBL, TRIM36, NAV2, NCAPG, SPSB1, KEAP1, CHCHD1, UQCRB, LGALS9C, MED12L, CHMP4B, MAD1L1, NAV1, FAM209B, RAC1, DHCR24, DSC1, MDM4, ARMC12, SMIM14, PLA2G4A, ZBTB39, FIBP, VSIG4, COX7B, PTPN4, GLMP, BHLHA15, FBL, TBL3, PSMB8, NFKBIA, TUBGCP4, TNIP1, POLR2J, EIF3K, TMEM234, ECH1, DNPH1, APEH, CASP1, STRN4, C17orf107, NEK6, OTUB2, LOXL1, POP7, ZNF713, STKLD1, HCAR3, SGCE, C16orf46, KIAA0586, NKIRAS1, PMM1, BCAT2, NAGLU, IFI30, LSM7, MKKS, ELMO3, POLR2L, TPI1, AMOTL1, DNAH8, C2, MC1R, VCF2, CEBPE, SMC1A, JMJD4, STBD1, CCL3, MAGI3, JSRP1, PRG2, TMEM63C, CBLB, LATS1, LACTB2, IMMP2L, SMARCA2, PPP2R3C, SNX17, HELZ, AOC2, BAZ2B, RASGRP3, OASL, NUTF2, FBXW7, MAPK8, EMC9, ACY3, SLC16A5, ATP1B1, BTNL8, FBXW4, SLC25A1, IGFBP4, ARMC7, DPY19L4, PABPN1L, MZB1, RGL1, TUT1, MCF2L, COL9A3, ADAT3, PGM2L1, SEC61B, ZNF444, KIF15, BOP1, ECI1, PSMB1, LRP6, ABCC6, ARG2, PTTG1, PIK3R1, KLC4, ERAP2, ZDHHC23, ATP6V0A2, PCNT, EXOC6B, LUC7L2, KRT10, MYSM1, RRAS, NECAB2, TRRAP, TLCD2, CSNK1G3, ENTPD2, ZFAND4, VAMP8, ABHD14A, CLPP, HIGD2A, LRFN4, ZBTB25, RPH3A, CABP4, KY, HORMAD1, ATP6V0E2, ZNF208, NKD1, FBXL2, CD300A, NOC4L, PIANP, SIPA1L3, TVP23C, EMC10, USP51, ZBED6, ARFRP1, PEAK1, PLCXD2, ASCL2, ARL16, POLR2J2, KDELR3, STOML2, FBXO2, GCSAML, EPHB1, PRMT1, SPATC1L, DEGS1, PRKCA, PRKCZ, ADM2, FCHO1, APOL2, MYL12B, PXT1, FILIP1L, SLC39A4, SPTA1, SCO2, ZBP1, TRIO, PDE4D, HMGCL, SNX9, CC2D2A, MON2, PLAUR, SPATA6L, ISOC2, BTBD8, FLT3LG, VPS13D, E2F5, FAM32A, HIVEP2, C14orf93, GPR75, ZNF518A, BOLA1, ADAT2, ISCA2, EBP, CDKN2A, CCM2, TMEM129, RLIG1, ZNF302, ZNF609, LIN7B, PLAC9, POLR2G, MAD2L1BP, ZNF510, XCL2, TBC1D19, DMTF1, RSPH4A, DENND6B, PRSS27, B3GALT6, KLHL20, SUMO1, ALDH2, SLC23A1, COMMD7, CYP17A1, PARP15, PTGS2, COX16, JCHAIN, POU5F1, PSTPIP1, HEATR4, ACP5, ZC3H13, CBX8, ABHD8, YES1, DNHD1, PTPRK, ZNF511, ZNF470, APRT, SLC2A8, SYNJ2, FOSL1, ETHE1, ZNF248, TMEM186, AASS, SPRED3, PMVK, CORO1B, RAB30, TCP11L2, ARL6, USP34, ZNF358, EDF1, DNAJC16, TAF6L, ALS2CL, VWA7, TMEM70, MPO, L3MBTL4, BMPR2, HYAL3, CALML4, SEMA3B, JAM3, RSPH9, PODXL, ECT2, ZFP3, SPRYD3, DDX52, BRD10, TAS2R20, SPATA1, PPIP5K2, NOXRED1, PAWR, MIER3, ERCC6, TMSB10, MALSU1, PLA2G7, PSMB5, LSM2, ORM2, ENPP2, ZNF275, EDAR, CDKN1C, C1orf162, NUDT2, ANGEL2, AKAP5, WNT4, CENPM, FARP1, CCDC167, RASSF1, NCAPH2, E4F1, COLGALT1, TMEM79, SFXN2, PARL, DOCK4, TNFRSF14, WHR1, NDUFB7, SMCO4, AGL, ZNF579, C8orf82, STXBP1, CCDC122, LMBRD2, RNF126, KIF14, CNPY3, TOR1A, DALRD3, TIMD4, TRAPPC4, STARD9, ZNF880, SNTA1, FNDC5, SASH1, ARHGAP1, ANLN, STK33, DACH1, XYLB, DEF6, CAPN7, ZNF256, ZNF485, PLEKHG1, CEP126, CAPN10, TRIB3, HOOK3, UBE2S, LAMB1, PLEKHH3, ERCC5, ZDHHC1, FBXO40, FAAH2, SYNGR2, CEP350, LY6G5C, UBE2L6, MAGED2, PPFIBP1, MUSTN1, MGAT2, RBM8A, MAGOH, BAG2, ABHD11, MYDGF, UBE2O, OSBPL3, CD3D, TNFRSF12A, ZNF507, PPWD1, ADTRP, CTSF, ZFP69B, EVC, SOCS6, ARAP2, USP54, PDGFA, HSD17B8, ITGA6, APOBEC2, RNPC3, ARHGAP17, SLC45A1, TNFRSF4, NDFIP2, FAM153A, OCEL1, SWAP70, SHF, TXK, TMEM238, EMILIN1, PUSL1, CCDC24, ZNF554, EOMES, LY6E, ZNF347, MCM2, TMEM9, SLC33A2, TRIM11, CDH1, ZNF527, AKR7A2, GCC2, NUDT18, NDUFB2, ICAM5, YIPF2, AURKB, ZNF550, CA6, HEATR9, NID2, ZNF449, CXCL1, STAM, PIN1, THADA, PELO, NDUFA3, PSMA2, ZNF688, ABLIM1, ESCO1, PHKG1, ZNF581, ADAMTS5, E2F2, PLD1, ALDH3B1, ARHGEF12, PLEKHA7, BID, RAD9B, MUC1, IMP3, ATF7IP, MAP6D1, SIVA1, CST3, BST2, ZNF845, POU2F1, PROSER1, ZNF568, WNT16, PRDM15, CDCA5, HECTD2, DYNLT1, JOSD2, ZNF638, MIEF2, FGFBP3, MCRS1, KRT23, ZNF565, DXO, GALE, ENC1, EPB41L5, CNPY2, SIGIRR, MAP3K1, TNFAIP6, CDK5, FRS2, CASP5, STRN3, TMEM205, GPRC5C, SAT1, DGCR6L, CHRNE, EXO1, ZNF749, TMEM106B, UQCC3, KIF21A, PPP1R14B, BAIAP2L2, NMNAT1, ADCK5, MDK, OXR1, IGF2BP2, TIMM10, PRKACB, EDA, MYH7B
Column: 12935_2024_3412_MOESM13_ESM.xls-Table_S1e-Table_S1e_List_of_DEGs_pre-treatment_vs_healthy_control_exclusively_identified_in_responders_n_784

Paper: PMC11218110 (part 2 of 3)
